Paper: PMC3829795
Source: Rummagene, which extracts columns of genes from supplementary tables. Genes are given as human symbols even where the study used another organism, and not in the table's order.

Column: tm_6p35.nxml--Unnamed_1
Caption: As shown in **table 2**  Currently identified LQTS gene mutationsKCNQ1HERGSCN5AAnkyrin BKCNE1KCNE2KCNJ2CACNA1cCav3SCN4BAKAP9SNTA1GIRK4
Genes (10): AKAP9, KCNE1, KCNE2, KCNH2, KCNJ2, KCNJ5, KCNQ1, SCN4B, SCN5A, SNTA1
